Paper: PMC9538547
Source: Rummagene, which extracts columns of genes from supplementary tables. Genes are given as human symbols even where the study used another organism, and not in the table's order.

Column: AJI-9999-0-s001.docx-0-Gene
Genes (5): HPRT1, IL10, IL18, IL6, VTCN1
